Paper: PMC13570865
Source: Rummagene, which extracts columns of genes from supplementary tables. Genes are given as human symbols even where the study used another organism, and not in the table's order.

Column: v1.xml-Table_2-Gene
Genes (8): AKT1, CASP3, IL1B, IL6, JUN, NFKB1, PPARG, PTGS2

Column: 40643_2026_1129_MOESM2_ESM.docx-0-Gene_name
Genes (19): AKT1, APP, CASP1, CASP3, CXCL8, FOS, GSK3B, HDAC1, IL1B, IL2, IL6, JUN, MAPK8, NFE2L2, NFKB1, PPARG, PTGS2, RELA, TLR4

Column: 40643_2026_1129_MOESM2_ESM.docx-0-Gene_name_1
Genes (19): CYP1A1, CYP1A2, CYP27B1, CYP3A4, G6PD, HDAC2, HDAC3, HDAC4, HDAC5, HDAC9, HNF4A, IDO1, MAPK1, MAPK14, NLRP3, NOS3, NOX1, NR1H4, TLR9

Column: 40643_2026_1129_MOESM2_ESM.docx-0-Gene_name_2
Genes (17): ADRB2, AHR, CDK6, COL18A1, CTSD, CYP2D6, GCLC, GPBAR1, HDAC11, HDAC7, HDAC8, HPGD, IGFBP6, LDHA, RORA, SSTR1, SSTR3
